Paper: PMC10132434
Gene lists read by software from the paper's tables and supplementary files (Rummagene). Names were converted to human gene symbols, whatever the organism studied; row order is not kept.

Column: 41291_2023_225_MOESM1_ESM.docx-0-Items; 41291_2023_Article_225.nxml--Unnamed_0
Caption: Supplementary file1 (DOCX 16 kb)
Genes (6): ACOT8, NCOA4, PNMA1, PNMA2, PNMA3, PTCH2
